Paper: PMC12041372
Source: Rummagene, which extracts columns of genes from supplementary tables. Genes are given as human symbols even where the study used another organism, and not in the table's order.

Column: 42003_2025_8061_MOESM3_ESM.xlsx-1-Unnamed_8
Genes (25): F2 C3 F10 BAG6 GPANK1 UBA7 PLEKHM1 MSH5 ENPP3 DIO2 USE1 F8 F12 WHR1 ARHGEF15 RLN2 PRB3 C7 ATP5PF HMX1 NDUFA2 ACKR2 C5 C9 H1-0
